Paper: PMC10994441
Gene lists read by software from the paper's tables and supplementary files (Rummagene). Names were converted to human gene symbols, whatever the organism studied; row order is not kept.

Column: medi-103-e37642.nxml-Table_1-Gene
Genes (8): CCL2 CD5 FCGR2B IL2RA ITGAM LAG3 PTPRC TLR4
